Paper: PMC7545141
Gene lists read by software from the paper's tables and supplementary files (Rummagene). Names were converted to human gene symbols, whatever the organism studied; row order is not kept.

Column: supp_gr.261941.120_Supplemental_material.docx-1-Gene2
Caption: Supplemental Material
Genes (6): IKBKB TRPM3 CEMIP2 CNBD2 CCSER1 POLB
